Paper: PMC8282691
Gene lists read by software from the paper's tables and supplementary files (Rummagene). Names were converted to human gene symbols, whatever the organism studied; row order is not kept.

Column: v1.xml-Table_1-Gene
Genes (5): BCL11A GATM SNX17 HMOX1 APOL1
